Paper: PMC8245406
Gene lists read by software from the paper's tables and supplementary files (Rummagene). Names were converted to human gene symbols, whatever the organism studied; row order is not kept.

Column: 42003_2021_Article_2345.nxml--Name
Genes (6): ACTA2, ARG1, CD44, COL1A1, SLC7A11, TGFB1
